Paper: PMC13806871
Source: Rummagene, which extracts columns of genes from supplementary tables. Genes are given as human symbols even where the study used another organism, and not in the table's order.

Column: v1.xml-Table_2-LASSO
Genes (10): AIM2 CASP1 CD14 ELANE ENDOD1 IRF2 LY96 PSMA6 PSME2 SPTAN1

Column: v1.xml-Table_2-SVM-RFE
Genes (10): AIM2 CASP1 CASP4 CASP5 IRAK3 LMNB1 PPP1R13B PRKCQ PSME2 SPTAN1

Column: v1.xml-Table_2-Unnamed_4
Genes (14): CASP1 CASP4 CASP5 CD14 ELANE ENDOD1 IRAK3 IRF2 LMNB1 LY96 PSMA6 SPTAN1 TICAM2 TLR4
